Source: Rummagene, which extracts columns of genes from supplementary tables. Genes are given as human symbols even where the study used another organism, and not in the table's order.

Genes (30): BAX, BCL2, BCL3, CAPN3, CASP10, CASP3, CASP7, CASP8, CDC5L, CFLAR, CSNK1G3, DCT, FASLG, GGT1, GPD1, KYAT3, MAPK1, MC1R, MC4R, MITF, MLANA, NFKB1, PHACTR2, POMC, TNF, TNFRSF1A, TPT1, TXN, TYRP1, WNT7A
Column: abd-93-06-0843.nxml--Gene
Caption: to the mechanisms of pigmentation, apoptosis, cell life, oxidative stress and cellular signaling mechanisms (**Table 1**)  Comparison of gene expression patterns in the skin biopsy of vitiligo patients before and after treatmentGENEDCTMC1RMC4RMLANATYRP1CASP3TNFRSF1ACDC5LMITFGPD14.203 ± 0.238CSNK1G3

Genes (11): CASP3, CDC5L, CSNK1G3, DCT, GPD1, MC1R, MC4R, MITF, MLANA, TNFRSF1A, TYRP1
Column: abd-93-06-0843.nxml--Skin_biopsy_expression

Paper: PMC6256230
